Gene lists read by software from the paper's tables and supplementary files (Rummagene). Names were converted to human gene symbols, whatever the organism studied; row order is not kept.

Genes (11): ZFP42 SHD ZNF671 H3C12 LYPD5 HPSE2 DIO3 NPY NTM CPNE8 CYYR1
Column: CAS-110-1105-s005.docx-2-Gene
Caption: (Qiagen). PCR primers for pyrosequencing were designed by Pyromark Assay Design 2.0 (Qiagen) (Table **S1**)  Click here for additional data file

Paper: PMC6398878
